Source: Rummagene, which extracts columns of genes from supplementary tables. Genes are given as human symbols even where the study used another organism, and not in the table's order.

Genes (18): GABRA3, GABRG1, NBEA, GABRA2, ARHGEF9, GABRG2, GABRA5, GABRB1, LHFPL4, GPHN, GABRB2, GABRB3, GABRD, GABRA1, NLGN2, GABRA4, NRXN1, NLGN3
Column: mmc10.xlsx-Table_S10-Unnamed_1
Caption: duplications, where the most highly associated genes were α5, β3, and δ receptor subunits (**Table S10**)  Table S10. GABAA Receptor Complex, Single-Gene Enrichment, Complete, Related to Discussion

Genes (22): CLIP2, GABRA5, LIMK1, EIF4H, CCR2, GABRD, GNB1, GTF2IRD1, CPEB1, MAPK3, POMK, SHANK2, DOC2A, ACTN2, GABRB3, UBE3A, CHRNA4, STX1A, NSF, DISC1, CCL13, KSR1
Column: mmc6.xlsx-Table_S6-Unnamed_2
Caption: genes with an uncorrected single gene p value < 0.05 (Tables S4, S5, and **S6**)  Table S6. Enriched CNS Gene Sets, Single-Gene Association, Duplications, Related to Results

Genes (73): HYDIN, KSR1, MAPK6, GPHN, TBC1D2B, MAPK3, HERC2, VAC14, TPST1, POMK, GABRA5, THRB, NSF, RET, TOR1A, ESR2, TRPM8, EIF4H, CPEB1, PDPN, KDM4C, KCNQ2, UPP1, GNB1, DMRTA1, PCLO, PRKCZ, CCL13, CLIC5, GABRB3, PI4K2A, CAMK4, CARTPT, GABRD, SLC1A1, B3GALT2, FBXO45, CYBA, TASP1, MYO5A, NR2F1, ADGRG6, USP42, SOCS7, CHRNA4, SGSH, NF2, FXYD4, MAGEL2, NRXN1, APRT, DOC2A, UBE4B, AKR1B1, DISC1, UBE3A, GAA, ACOT11, NDN, AGTPBP1, ACTN2, SNRPN, PTGES, SHANK2, AP3B2, ADARB1, NKX3-1, ORC4, SLC45A2, PRKAB2, DLG2, CLIP2, PDE8A
Column: mmc4.xlsx-Table_S4-Unnamed_2
Caption: we then extracted all genes with an uncorrected single gene p value < 0.05 (**Tables S4**)  Table S4. Enriched CNS Gene Sets, Single-Gene Association, Combined, Related to Results

Genes (29): SEPTIN5, LXN, DLGAP1, PRKAB2, PDE8A, NRXN1, DGCR8, CHRNA7, FBXO45, CAMK4, GNB1L, SGF29, P2RX6, PCLO, CARTPT, CLN3, HIRA, ADGRG6, ZDHHC8, TBX1, AP4E1, DLG2, RTN4R, SLC1A1, DLG1, COMT, ARVCF, CSGALNACT1, CRPPA
Column: mmc5.xlsx-Table_S5-Unnamed_2
Caption: extracted all genes with an uncorrected single gene p value < 0.05 (Tables S4, **S5**)  Table S5. Enriched CNS Gene Sets, Single-Gene Association, Deletions, Related to Results

Paper: PMC4460187
